Paper: PMC4725458
Gene lists read by software from the paper's tables and supplementary files (Rummagene). Names were converted to human gene symbols, whatever the organism studied; row order is not kept.

Column: ijo-48-02-0450.nxml--Gene_symbol
Caption: 11117. From this selection, 7 candidate genes were identified as targets of the miR-29s (**Table II**)  Downregulated genes in miR-29a transfectantLOXL2HAS3GMFGITGA6CEACAM1SERPINH1ITGA11CD276F11REIF2S2PLXNA4RCC2CLDN1ETV4PTRF
Genes (15): CD276, CAVIN1, SERPINH1, ITGA6, ETV4, ITGA11, PLXNA4, CEACAM1, RCC2, EIF2S2, CLDN1, HAS3, F11R, LOXL2, GMFG
